Paper: PMC8795481
Gene lists read by software from the paper's tables and supplementary files (Rummagene). Names were converted to human gene symbols, whatever the organism studied; row order is not kept.

Column: v1.xml-Table_3-Gene
Genes (13): RSPO3 ITGB3 PLEC ACOT4 DGAT2 ARFRP1 CYP1B1 GDF9 MGAT2 SLC10A1 FOXA2 UBE2L3 FADS3
